Paper: PMC4363342 (part 1 of 2)
Source: Rummagene, which extracts columns of genes from supplementary tables. Genes are given as human symbols even where the study used another organism, and not in the table's order.

Column: 12920_2015_84_MOESM2_ESM.xls-NA12878_dbsnp_137_coding_SNPs-Unnamed_3
Genes (2010): A4GALT, AARS1, AASDH, ABAT, ABCA12, ABCA5, ABCA6, ABCA7, ABCB4, ABCC10, ABCC4, ABCF2, ABL1, ABR, ABRAXAS2, ABT1, ACAD9, ACADM, ACAT2, ACBD5, ACIN1, ACKR1, ACO1, ACO2, ACSF3, ACTR5, ACTR8, ACVR2B, ADAM15, ADAM17, ADARB1, ADCK5, ADD1, ADGRA3, ADGRD1, ADGRE1, ADHFE1, ADIRF, ADNP2, AFF3, AFF4, AFG3L2, AGFG1, AGGF1, AGL, AGO2, AHCTF1, AHDC1, AHR, AHRR, AHSA1, AIFM2, AKAP1, AKAP13, AKAP9, AKIP1, AKNAD1, ALAD, ALDH16A1, ALDH5A1, ALDH9A1, ALG12, ALG8, ALG9, ALKBH1, ALKBH3, ALMS1, ALOX12, ALPK1, ALS2, AMACR, AMPD3, AMZ2, ANAPC4, ANK1, ANKH, ANKIB1, ANKLE1, ANKLE2, ANKRD12, ANKRD13A, ANKRD26, ANKS1A, ANKS3, ANLN, ANO10, ANO9, ANP32E, ANXA2R, ANXA4, ANXA6, AP1B1, AP1G2, AP2M1, AP3B1, APBB2, APC, APEX1, APOBEC3H, APOL3, APPL2, ARAP1, ARAP2, ARCN1, ARFGAP3, ARHGAP12, ARHGAP19, ARHGAP21, ARHGAP24, ARHGAP45, ARHGAP9, ARHGEF11, ARHGEF12, ARHGEF25, ARHGEF28, ARHGEF35, ARHGEF39, ARID1B, ARID4A, ARL2BP, ARNT, ARRB2, ARRDC2, ARSB, ARSG, ASAH1, ASB1, ASB2, ASB6, ASCC3, ASPH, ASPM, ASPSCR1, ATF6, ATG14, ATG16L1, ATG2B, ATG4D, ATG7, ATM, ATP10D, ATP23, ATP2A1, ATP2A3, ATP2B1, ATP5IF1, ATP6V0A2, ATP9B, ATR, ATRN, ATXN3, ATXN7, AVL9, AXIN1, AZIN1, B3GALNT2, BABAM1, BACE1, BAIAP2L1, BARD1, BAZ1A, BCAS1, BCKDK, BCL2, BCL2A1, BCLAF1, BDH2, BDP1, BHLHE40, BICRAL, BIN1, BIRC6, BLTP1, BLTP2, BLVRA, BMS1, BNIP2, BOLA1, BOLA2, BRCA2, BRD10, BRD2, BRD9, BRWD1, BTN2A1, BTN3A1, BTN3A2, BTN3A3, BUB1B, BUD13, C11orf24, C12orf43, C12orf60, C15orf40, C19orf44, C1QTNF6, C1orf105, C22orf23, C2CD3, C3orf38, C9orf72, C9orf78, CABIN1, CACTIN, CAD, CAMK1D, CAMK2G, CAMK4, CAMKK2, CAMTA2, CAND1, CAPG, CAPN1, CAPN10, CAPN2, CAPRIN2, CAPZA2, CARD11, CASP10, CASP7, CASP8, CAST, CASZ1, CAT, CATSPER2, CAV2, CBS, CBX8, CC2D1A, CCDC107, CCDC137, CCDC138, CCDC50, CCDC6, CCDC77, CCDC78, CCDC88B, CCDC9, CCDC90B, CCDC91, CCDC93, CCHCR1, CCL22, CCL25, CCM2, CCNB1, CCND2, CCND3, CCNT1, CCP110, CCR6, CCSAP, CCT6B, CD109, CD180, CD19, CD200, CD226, CD27, CD300A, CD37, CD44, CD52, CD79B, CDC20, CDC25B, CDC6, CDCA7L, CDK10, CDK5RAP1, CDKL1, CDKN1B, CDT1, CELF2, CENPC, CENPF, CENPM, CENPO, CENPU, CEP19, CEP192, CEP350, CEP44, CEP57, CEP63, CEP70, CEP72, CEP85, CEP85L, CEP89, CEPT1, CERK, CERS4, CERS5, CFAP263, CFAP68, CFAP97, CFDP1, CFLAR, CGGBP1, CHAF1A, CHCHD6, CHD1L, CHD4, CHD8, CHID1, CHPT1, CHRNA5, CHSY1, CHTF18, CHUK, CIAPIN1, CIB1, CIB2, CIDEC, CINP, CIP2A, CIT, CKAP2L, CKB, CLCC1, CLCN3, CLDN12, CLEC2D, CLIC6, CLIP1, CLIP4, CLPTM1, CMPK2, CMSS1, CMTR2, CNNM2, CNOT1, CNOT12, CNPY3, CNR1, CNTNAP1, CNTRL, CNTROB, COA1, COASY, COG1, COG3, COG4, COG8, COL24A1, COL4A3, COMT, COPE, COPRS, COPS3, COQ10A, COQ5, CP, CPNE1, CPNE5, CPNE7, CPSF7, CPT2, CR1, CR2, CRACR2A, CRACR2B, CREB3L2, CREB3L4, CRELD1, CRELD2, CRIM1, CRNKL1, CRTAP, CRTC2, CRTC3, CRYBG3, CRYL1, CRYM, CRYZ, CSF2RB, CSGALNACT2, CSKMT, CSRP1, CSTA, CTDP1, CTDSP1, CTNNA1, CTNND1, CTSS, CTTN, CTU2, CUEDC2, CUX1, CWC22, CWC27, CWF19L2, CYB5A, CYB5R2, CYB5R3, CYBC1, CYP1B1, CYP20A1, CYTH3, CYTH4, DAB1, DAD1, DAXX, DCAF13, DCAF15, DCAF4, DCAF6, DCBLD2, DCP2, DCPS, DCTN5, DCUN1D3, DDHD1, DDHD2, DDR1, DDRGK1, DDX18, DDX20, DDX23, DDX24, DDX41, DDX50, DDX51, DDX55, DDX60L, DEF6, DENND3, DENND4C, DENND5A, DENND5B, DEPDC5, DGKE, DGKH, DHDDS, DHRS13, DHTKD1, DHX34, DHX37, DHX57, DHX58, DIAPH3, DIDO1, DIMT1, DIP2A, DIPK1A, DIS3, DIS3L, DLAT, DLG1, DLG4, DLG5, DLGAP2, DLGAP5, DMAC1, DMAC2L, DMTF1, DMWD, DMXL1, DMXL2, DNAAF10, DNAH1, DNAH17, DNAJA3, DNAJC18, DNAJC30, DNASE1L3, DNASE2, DNHD1, DNM2, DNMBP, DNMT1, DNMT3A, DOCK10, DOCK6, DOCK8, DOP1B, DPAGT1, DPCD, DPH1, DPH3, DPP3, DPY19L3, DPYD, DSG2, DST, DTX3L, DUOX1, DUSP10, DUSP11, DVL2, DYNC2LI1, DYRK2, EBF1, EBI3, EBLN2, EDEM3, EDN1, EEA1, EED, EEF1G, EEF2KMT, EFCAB11, EFHC1, EHBP1L1, EHD4, EHMT1, EHMT2, EID3, EIF2AK1, EIF2B3, EIF3G, EIF3L, EIF4A3, EIF4ENIF1, ELAVL1, ELF1, ELL3, ELMO1, ELOA, ELP2, EMC1, EML3, ENDOD1, ENG, ENGASE, ENO3, ENOSF1, ENPP2, ENPP4, ENPP5, ENPP7, ENTPD4, ENTPD7, EP300, EP400, EPB41L2, EPHB1, EPHX1, EPHX2, EPS15, EPS8L2, ERAL1, ERBB2, ERCC1, ERCC2, ERCC4, ERI1, ERI2, ERLEC1, ERO1B, ESCO1, ESD, ESF1, ESPL1, ESS2, ETAA1, ETFDH, EVC, EVC2, EVI5, EXO1, EXOC1, EXOC3, EXOC7, EXT1, F13A1, FAAP24, FABP6, FAHD1, FAIM, FAM114A1, FAM114A2, FAM135A, FAM161A, FAM174A, FAM177A1, FAM194C, FAM221A, FAM222B, FAM234A, FAM76B, FAN1, FANCA, FANCD2, FANCD2OS, FANCI, FANCL, FARP1, FARS2, FASN, FASTKD1, FBXL4, FBXO16, FBXO34, FBXO5, FBXO6, FCHO1, FCHSD1, FCRLA, FCRLB, FCSK, FDXACB1, FDXR, FECH, FHIP1B, FHIP2A, FHIT, FHL3, FIG4, FKBP15, FLNB, FLVCR2, FLYWCH1, FMNL1, FMNL2, FOCAD, FOXK1, FOXN2, FRA10AC1, FRG1, FRMD8, FRYL, FSAF1, FTSJ3, FUCA2, FYCO1, FZD3, FZD6, GAA, GABBR1, GABRR2, GAK, GAL3ST4, GALNT18, GALNT2, GANC, GATC, GBA2, GBE1, GBP2, GBP3, GBP4, GCC1, GCDH, GCFC2, GCN1, GCNT7, GDAP1, GDF5, GEMIN4, GFM1, GFM2, GFUS, GGCX, GGH, GGNBP2, GHR, GIMAP2, GIMAP7, GIN1, GINS2, GIPR, GLIPR1, GLO1, GLRX, GLT1D1, GM2A, GMDS, GMPR, GNG8, GNL1, GNPAT, GNPTAB, GNRH1, GOLGA3, GOLGA5, GOLGB1, GP1BA, GPAM, GPANK1, GPATCH1, GPATCH8, GPNMB, GPR155, GPR180, GPR183, GPT, GPX4, GRAMD1A, GSDMB, GSDME, GSTM3, GSTP1, GTF2H3, GTF2H4, GTF3C2, GTF3C4, GTPBP10, GTPBP4, GXYLT1, GYG1, GZF1, H3C12, H6PD, HAAO, HACD4, HACL2, HAPLN3, HCLS1, HDAC3, HDAC4, HDAC5, HDAC7, HDHD3, HDHD5, HEATR3, HEATR4, HECTD1, HECTD3, HELB, HELLS, HERC2, HERC5, HEXD, HIPK1, HIVEP1, HIVEP2, HIVEP3, HLA-DMA, HLA-DMB, HLA-DOA, HLA-DPA1, HLA-DQA1, HLA-DQB2, HLA-DRA, HLA-F, HLCS, HLTF, HMGB1, HMGXB4, HNRNPA1L2, HNRNPH3, HOMER3, HPS1, HPS3, HPS4, HROB, HS1BP3, HSD17B1, HSD17B11, HSD17B4, HSPA4L, HSPA9, HSPD1, HSPH1, HTT, HYCC1, HYI, HYLS1, HYPK, IAH1, IBTK, ICAM1, ICAM3, ICAM5, ICE1, ICOSLG, IFI16, IFI30, IFIH1, IFITM2, IFT38, IFT46, IFT52, IFT74, IFT80, IGF2BP3, IGF2R, IGHMBP2, IKZF3, IL10RA, IL12RB1, IL16, IL17RB, IL1A, IL1B, IL4R, IL6R, ILK, IMPACT, INO80, INO80D, INPP1, INPP4A, INPP5A, INPP5B, INPPL1, INSR, INTS13, INVS, IPO11, IPO4, IPO5, IQCC, IQCE, IQGAP1, IQGAP2, IRAG2, IREB2, IRGQ, ISOC1, ITGA4, ITGA7, ITGAL, ITGB2, ITGB3, ITPKB, ITPR1, ITPR2, ITPR3, JAG1, JAGN1, JARID2, JDP2, JMJD1C, JMY, KANSL1, KATNB1, KAZALD1, KBTBD2, KCNMB2, KCNN3, KCTD10, KCTD18, KCTD3, KDM1B, KDM3B, KDM4B, KDM4C, KDM5B, KDSR, KEAP1, KHK, KHNYN, KIAA0753, KIAA1217, KIAA1328, KIAA1549L, KIDINS220, KIF14, KIF16B, KIF18B, KIF1B, KIF20B, KIF2C, KIF3B, KIZ, KLHDC4, KLHDC7B, KLHL3, KLHL36, KLHL6, KMO, KMT2C, KNL1, KRI1, KRR1, L3HYPDH, L3MBTL2, L3MBTL3, LACTB, LAMC1, LAMP3, LAMP5, LAMTOR4, LAPTM5, LARGE1, LARP1B, LARS1, LAT, LCMT2, LCP1, LDAF1, LDLR, LETMD1, LGALS3, LGMN, LHPP, LHX4, LIG1, LILRB1, LIMD1, LIPA, LITAF, LMAN1, LMBR1, LMBRD1, LMBRD2, LMNA, LMNB1, LMNB2, LMTK2, LNPEP, LNX2, LONP1, LPCAT1, LPIN1, LRBA, LRIG1, LRP5, LRP8, LRPPRC, LRRC27, LRRC47, LRRC7, LRRK1, LRRK2, LSM5, LSS, LTA, LTBP4, LTN1, LUC7L, LXN, LYSMD4, LYST, MACC1, MAML1, MAN1A1, MAN2A1, MAP2K3, MAP3K1, MAP3K11, MAP3K2, MAP3K9, MAPK11, MAPK8IP3, MAPKBP1, MAPRE3, MARCHF1, MARCHF7, MARCHF8, MASTL, MAT2A, MAU2, MBLAC2, MBOAT7, MCAT, MCCC1, MCCC2, MCM10, MCM7, MCM8, MCM9, MCPH1, MCTP1, MCUB, MCUR1, MDC1, MDN1, MEAK7, MECR, MED10, MED13L, MED16, MED24, MED26, MEI1, MELTF, METAP2, METTL22, METTL4, MFAP1, MFAP3, MFSD6L, MGME1, MICA, MIDEAS, MIEF1, MKI67, MKRN2, MLF1, MLX, MMAA, MMADHC, MMP7, MMS19, MMS22L, MMUT, MOB3A, MOCS3, MON1B, MON2, MOV10, MOXD1, MPC2, MPHOSPH8, MPHOSPH9, MPND, MPPE1, MPRIP, MPV17L2, MR1, MRM3, MRPL10, MRPL11, MRPL18, MRPL19, MRPL23, MRPL28, MRPL45, MRPS24, MRPS9, MRS2, MRTFA, MRTO4, MSH6, MSRB2, MTERF1, MTERF2, MTERF4, MTFMT, MTHFD1, MTHFR, MTHFSD, MTIF3, MTMR2, MTRF1L, MTRR, MUL1, MUS81, MUTYH, MVK, MX1, MYH10, MYH9, MYL5, MYLIP, MYO18A, MYO19, MYO1E, MYO9B, MYOT, MYSM1, NAA60, NAAA, NACA, NACA2, NAGK, NANS, NAV2, NBEAL2, NBN, NCAPD2, NCAPH2, NCKAP1L, NCLN, NCOA5, NCOR2, NDC80, NDST1, NDUFA7, NDUFA8, NDUFAF1, NDUFS1, NDUFS4, NDUFS7, NDUFV3, NECAB3, NEDD4, NEDD9, NEFH, NEK1, NEK2, NEK8, NEURL4, NFATC1, NFE2L1, NFKB1, NFKBIA, NFRKB, NFU1, NFYC, NID1, NIF3L1, NIN, NIP7, NKX6-3, NLGN2, NLRC5, NLRP2, NLRP7, NMB, NMI, NMRK1, NMT1, NOB1, NOC3L, NOD2, NOP56, NOPCHAP1, NOTCH1, NOTCH2, NPAT, NPIPB7, NPR2, NQO1, NR2C2, NR3C1, NRF1, NSA2, NSFL1C, NSL1, NT5C2, NT5DC3, NT5DC4, NTAN1, NUBP2, NUCB1, NUCB2, NUDCD1, NUDT13, NUDT5, NUDT6, NUDT8, NUFIP2, NUGGC, NUP107, NUP155, NUP214, NUP58, NUP93, ODF2L, OGDHL, OGFOD3, OGG1, OMA1, OPA1, OR52N4, ORC3, OS9, OSBP2, OSBPL7, OSCP1, OSGEP, OXA1L, OXER1, OXLD1, OXNAD1, OXR1, P2RX4, PACSIN2, PAIP2B, PANK4, PAPOLB, PARP14, PARP15, PARP16, PARP2, PARP4, PARP9, PARS2, PARVB, PASK, PATJ, PBX2, PBXIP1, PCM1, PCNT, PCNX1, PDCD11, PDCD6IP, PDE12, PDE4B, PDE7A, PDIA5, PDLIM1, PDLIM4, PDLIM5, PDXDC1, PDZD8, PECR, PEMT, PER2, PERP, PES1, PEX14, PEX26, PEX6, PFKM, PGAP6, PGD, PGGHG, PGLYRP4, PGM2, PHF14, PHF2, PHIP, PHKG1, PHLPP1, PI4KA, PIAS4, PIDD1, PIF1, PIGC, PIGM, PIGN, PIGQ, PIGT, PIH1D1, PIK3AP1, PIK3C2A, PIK3CG, PIK3R1, PIK3R2, PILRA, PIP4K2A, PIP4K2B, PIP4K2C, PIP5K1C, PITRM1, PJA2, PJVK, PKN2, PLA2G12A, PLCB3, PLCG2, PLD2, PLEK, PLEKHG1, PLEKHG2, PLEKHH3, PLIN3, PLK3, PLK4, PLXNC1, PMFBP1, PNKD, PNO1, PNP, PNPLA6, PNPO, PNRC1, POFUT2, POLDIP2, POLE, POLI, POLQ, POLR1C, POLR1D, POLR1G, POLR2B, POLR3D, POMT1, PPARD, PPAT, PPFIA1, PPFIBP2, PPIG, PPIL1, PPIP5K2, PPP1CB, PPP1CC, PPP1R15A, PPP1R18, PPP4R2, PPP5C, PPP6R1, PRB4, PRCP, PRDM15, PRIMPOL, PRKCE, PRKD3, PRKDC, PRMT6, PRNP, PROSER1, PRPF18, PRPF19, PRPSAP1, PRR4, PRRC2B, PRSS54, PRXL2A, PSEN2, PSMB7, PSMB8, PSMB9, PSMC5, PSMD3, PSMD5, PSME4, PSMF1, PSMG1, PSPH, PTBP1, PTCH1, PTER, PTGR3, PTK2B, PTPN1, PTPN23, PTPRA, PUS10, PUS3, PXDC1, PXK, PYCR3, QDPR, QTMAN, R3HCC1L, R3HDM4, RAB11FIP1, RAB20, RAB8A, RAB8B, RABL6, RAC2, RAD17, RAD18, RAD54B, RADIL, RAPGEF5, RARS1, RARS2, RASGRP1, RASGRP2, RASSF4, RBL2, RBM23, RBM33, RBM47, RBP5, RCC1, RCC2, RDH5, REC8, RECQL4, RECQL5, REEP5, RELCH, RELL2, REPS1, RERE, RESF1, REST, RFTN1, RGL4, RGP1, RHEX, RHOBTB3, RHOD, RHOT1, RHOT2, RIC1, RIC3, RICTOR, RIF1, RIGI, RIMBP2, RIN3, RINT1, RIOK2, RIOX1, RIOX2, RIPK3, RLF, RLIG1, RMI1, RMI2, RMND5A, RMP64, RNASE6, RNASEL, RNASET2, RNF13, RNF139, RNF141, RNF149, RNF157, RNF166, RNF181, RNF20, RNF207, RNF215, RNF5, RNF6, RNF8, RPAP1, RPAP3, RPGRIP1L, RPL13, RPL18, RPL27A, RPN1, RPS16, RPS6KA2, RPS6KB2, RPTOR, RPUSD2, RREB1, RRM1, RRP1, RRP12, RRP1B, RRP7A, RSF1, RSPH1, RTCB, RTF2, RTP4, RTTN, RUBCNL, RUFY2, RXRB, RYK, SAAL1, SACK1G, SACM1L, SACS, SALL2, SAMD9, SAMSN1, SANBR, SAP18, SAPCD1, SAR1B, SART3, SAXO6, SBNO1, SBNO2, SCAF4, SCAMP3, SCFD2, SCO2, SCRIB, SCYL2, SDAD1, SDCCAG8, SEC22B, SEC23A, SEC24D, SEC61A2, SEH1L, SELENOI, SEMA4A, SEMA4B, SEPHS1, SEPTIN1, SERINC2, SERPINB8, SERPINF1, SERPINH1, SERTAD3, SESTD1, SETBP1, SETD2, SETDB2, SETMAR, SETX, SF3A1, SF3A3, SF3B1, SFI1, SFT2D1, SFXN1, SFXN4, SGF29, SGO2, SGSH, SGTA, SH2B3, SH2D3A, SH2D3C, SH3BP2, SH3PXD2A, SH3RF1, SH3TC1, SHC1, SHLD1, SHLD2, SIDT2, SIL1, SIPA1, SIPA1L1, SIPA1L3, SIRT5, SIX5, SKA1, SKA3, SKAP1, SKIC2, SLC12A7, SLC12A9, SLC16A6, SLC16A7, SLC17A5, SLC17A9, SLC19A1, SLC1A1, SLC1A5, SLC23A2, SLC25A26, SLC25A29, SLC25A32, SLC25A46, SLC29A3, SLC2A4RG, SLC30A5, SLC35B3, SLC35D4, SLC35E1, SLC39A14, SLC39A6, SLC39A7, SLC3A2, SLC43A2, SLC44A2, SLC45A4, SLC4A2, SLC5A6, SLC61A1, SLC71A2, SLC7A11, SLC7A6OS, SLC7A7, SLC9A1, SLC9A8, SLC9B2, SLCO5A1, SLFN12, SLFN12L, SLFN13, SLX4, SLX4IP, SMARCA4, SMC4, SMC5, SMCR8, SMG8, SMYD3, SMYD4, SNAPC2, SND1, SNED1, SNIP1, SNW1, SNX19, SNX20, SNX29, SNX30, SNX6, SOAT1, SON, SORL1, SOS2, SP100, SP110, SP2, SPARC, SPATA2, SPATA6L, SPDL1, SPHK2, SPICE1, SPINT1, SPMIP4, SPNS3, SPRING1, SPRTN, SPSB3, SQSTM1, SREBF2, SRGAP2, SRP19, SRP68, SRPK1, SRPRB, SRRM2, SRRT, SRSF4, SSTR3, SSX2IP, ST3GAL1, ST3GAL4, STAG1, STAG3, STAM, STAP2, STARD3, STAT1, STK10, STK11IP, STK17A, STK17B, STK33, STRADB, STT3A, STX16, STX17, STYXL1, SUCO, SUGP1, SUGP2, SULF2, SUMF1, SUMF2, SUPT16H, SUPT20H, SUPT5H, SUSD1, SWAP70, SWT1, SYCE2, SYNE1, SYNGAP1, SYNM, SYTL1, SZT2, TAF10, TAF1C, TAF4B, TAF5L, TAF8, TAMM41, TAOK2, TAP1, TAPBPL, TARBP1, TARS1, TAS2R19, TAS2R5, TASOR2, TBC1D10B, TBC1D31, TBC1D4, TBC1D5, TBL3, TBX21, TCF19, TCF20, TCFL5, TCHP, TCN2, TCP11L1, TCTN2, TDP2, TEC, TECPR1, TEF, TELO2, TFCP2L1, TFG, TGFBRAP1, TGOLN2, THADA, THOC5, TIAM2, TIE1, TIFA, TIGD2, TIMELESS, TIMM17A, TIMM44, TIPIN, TIRAP, TJP2, TLCD1, TLN1, TLR1, TLR10, TLR6, TM7SF2, TM9SF3, TMA16, TMBIM1, TMCC3, TMCO4, TMED6, TMEM109, TMEM131L, TMEM132A, TMEM135, TMEM140, TMEM143, TMEM156, TMEM175, TMEM216, TMEM259, TMEM260, TMEM39B, TMEM51, TMEM63A, TMEM67, TMEM86B, TMEM9, TMF1, TMPO, TMPRSS3, TMX1, TNFRSF10A, TNFRSF10B, TNFRSF13B, TNFRSF14, TNFRSF19, TNFRSF1A, TNFRSF1B, TNFRSF6B, TNIP1, TNKS2, TNPO1, TNPO3, TNRC6A, TOB1, TOB2, TOLLIP, TOM1, TONSL, TOPBP1, TOPORS, TOR1AIP1, TOR1B, TOR3A, TP53, TP53BP1, TP53BP2, TP53RK, TPCN2, TPRKB, TRAF3IP2, TRAF4, TRAK1, TRAP1, TRAPPC11, TRAPPC8, TRAPPC9, TRIB3, TRIM22, TRIM26, TRIM27, TRIM4, TRIM45, TRIM5, TRIM56, TRIM69, TRIO, TRIOBP, TRIP10, TRIP4, TRIP6, TRMO, TRMT6, TRMT61B, TRNT1, TRPA1, TRPV2, TRUB1, TSC22D1, TSEN54, TSNARE1, TSPAN12, TSPYL1, TSPYL4, TSR1, TSTD2, TTC12, TTC13, TTC23, TTC27, TTC3, TTC4, TTC5, TTC7A, TTC9C, TTF1, TTF2, TTI2, TTLL12, TUBD1, TUBG2, TUBGCP6, TULP4, TUT7, TXNDC16, TXNRD1, TXNRD2, TYW2, UACA, UBA6, UBAC2, UBD, UBE3C, UBOX5, UBP1, UBQLN4, UBTF, UBXN11, UBXN2B, UCP2, UEVLD, UGGT1, UGGT2, ULK1, UQCRC2, URB2, UROD, USP16, USP18, USP20, USP21, USP34, USP36, USP47, USP49, USP6NL, USPL1, UTP14C, UTP15, UTP23, UTP4, UTP6, UTRN, VAMP1, VAMP5, VAMP8, VANGL1, VARS2, VEZT, VIRMA, VPS16, VPS35L, VPS41, VPS50, VPS52, VPS8, VRK1, VRK2, VWA8, WARS2, WDR24, WDR25, WDR35, WDR36, WDR4, WDR41, WDR43, WDR59, WDR62, WDR7, WDR73, WDR75, WDR76, WDR90, WDR91, WDSUB1, WHAMM, WIPF1, WRAP73, WRNIP1, WSB1, WTAP, WWC1, WWOX, WWP2, XPC, XPO5, XPO7, XRCC1, XRCC3, XRN1, XYLB, YARS1, YDJC, YJU2, YME1L1, YPEL5, YTHDF1, ZACN, ZBED4, ZBTB40, ZBTB41, ZBTB49, ZBTB5, ZBTB7B, ZC3H12A, ZC3H4, ZC3H6, ZC3H7B, ZC3HAV1, ZCCHC2, ZCCHC4, ZCCHC9, ZDHHC5, ZDHHC6, ZDHHC7, ZFAT, ZFC3H1, ZFP36L1, ZFP91, ZFPM1, ZFYVE19, ZFYVE26, ZFYVE27, ZHX2, ZKSCAN2, ZKSCAN3, ZKSCAN8, ZMYM5, ZNF132, ZNF133, ZNF14, ZNF140, ZNF146, ZNF17, ZNF174, ZNF180, ZNF20, ZNF215, ZNF221, ZNF227, ZNF23, ZNF234, ZNF235, ZNF256, ZNF264, ZNF276, ZNF28, ZNF30, ZNF326, ZNF333, ZNF335, ZNF33A, ZNF354A, ZNF37A, ZNF395, ZNF404, ZNF407, ZNF419, ZNF432, ZNF438, ZNF44, ZNF446, ZNF45, ZNF468, ZNF48, ZNF480, ZNF490, ZNF493, ZNF512B, ZNF518B, ZNF525, ZNF529, ZNF543, ZNF544, ZNF548, ZNF550, ZNF554, ZNF557, ZNF566, ZNF57, ZNF584, ZNF592, ZNF598, ZNF606, ZNF608, ZNF609, ZNF614, ZNF615, ZNF623, ZNF625, ZNF626, ZNF641, ZNF646, ZNF653, ZNF654, ZNF668, ZNF682, ZNF701, ZNF708, ZNF710, ZNF737, ZNF738, ZNF75A, ZNF76, ZNF765, ZNF772, ZNF773, ZNF777, ZNF792, ZNF799, ZNF8, ZNF805, ZNF813, ZNF83, ZNF839, ZNF841, ZNRD2, ZRANB1, ZSCAN12, ZSCAN26, ZSCAN29, ZSCAN31, ZSCAN32, ZSWIM3, ZSWIM8, ZUP1, ZWINT, ZXDC
